Gene lists read by software from the paper's tables and supplementary files (Rummagene). Names were converted to human gene symbols, whatever the organism studied; row order is not kept.

Genes (24): ABL2, ALPP, CASTOR2, CCDC9B, CCND2, EIF4EBP2, FBXL18, FERRY3, KRT80, LZTS1, NDST1, NUTF2, PAK6, RHOBTB2, RRP36, SARM1, SLC35C1, SLC38A12, SLC38A7, SLC43A2, SLC6A9, SLC7A5, TIMP2, TRAM2
Column: 12943_2022_1539_MOESM6_ESM.xlsx-Sheet1-Table_S5_The_correlation_between_the_expression_of_target_genes_positively-regulated_by_LINC00680_and_the_prognosis_in_ESCC_patients_n_24
Caption: To understand the molecular mechanisms underlying LINC00**6**  Additional file 6: TableS5

Paper: PMC8900330
